Paper: PMC11770092
Source: Rummagene, which extracts columns of genes from supplementary tables. Genes are given as human symbols even where the study used another organism, and not in the table's order.

Column: 41392_2025_2128_MOESM1_ESM.docx-1-Protein
Genes (22): STRAP, PPP1CC, KRT15, DEK, DRG1, HNRNPA3, BUB3, ALDOA, RFC5, KRT19, TIAL1, RFC3, FEN1, HNRNPDL, HNRNPA1, RBM4, EIF3H, QKI, NANS, RAE1, ILF2, CSNK1A1L

Column: 41392_2025_2128_MOESM1_ESM.docx-1-Protein_1
Genes (22): HNRNPH2, LHX6, SRSF6, RTCA, ACAT1, KCTD16, TFAP2D, DNAJA1, EIF3F, MAZ, SERBP1, TP53, EIF2B2, SLC25A3, HNRNPA2B1, ACOT9, PHF6, HNRNPF, EIF3M, HNRNPD, PCBP2, LSM14B

Column: 41392_2025_2128_MOESM1_ESM.docx-1-Protein_2
Genes (21): DDX39A, LYAR, RFC4, PA2G4, POLR1C, POGLUT1, ZC3H15, PACSIN3, EIF4A1, PCBP1, ING3, DAZAP1, KHDRBS1, SSB, RBMX, CMAS, RFC2, RPL3, YBX3, TARDBP, EIF2S2

Column: 41392_2025_2128_MOESM1_ESM.docx-2-Protein
Genes (47): RBBP4, FDPS, ACTR2, ALDOC, PDHA1, RBM17, EIF3H, ANXA2, PSMC3, PRKAR2A, NAP1L1, HACD3, CSNK2A2, TMEM43, CALU, PSAT1, STRAP, RFC3, BUB3, ACAT2, CSNK2A1, MRPS9, PSMD6, TRMT10C, PPID, ARMCX3, ALDOA, PSMD7, TXNDC5, MRPL37, DDX39B, DEK, HDHD5, COPS4, RNH1, PAFAH1B1, PSMC2, RBM4, ACTR3, PRMT1, EIF3F, TALDO1, CNP, BZW1, NELFE, GOT2, LANCL1

Column: 41392_2025_2128_MOESM1_ESM.docx-2-Protein_1
Genes (47): PPA2, RCC1, SEPTIN2, SERPINB12, ERP44, ACADSB, PA2G4, ERLIN2, STOML2, AGK, VAT1, PSMD11, NUDC, CTSD, PTGES2, FEN1, PSMC6, HM13, DAZAP1, IDH1, UQCRC2, ETF1, PDIA6, PCBP1, SERBP1, MRPS31, SERPINB3, SAE1, RCN1, PGK1, OLA1, AHSA1, PLIN3, DCTN2, CD2BP2, GNAI3, COPS3, WDR18, HIBCH, BSG, SSB, TBL2, ACTR1B, PHF6, PSMC5, EIF2S2, ALKBH5

Column: 41392_2025_2128_MOESM1_ESM.docx-2-Protein_2
Genes (44): MRPS27, LAMP2, PSMC4, FAM50A, ACADM, ZNF24, PSMD13, QKI, OAT, CKMT1A, NSFL1C, ACTR1A, EPM2A, PCBP2, MRPS22, GOT1, RFC2, ERLIN1, TIMM50, MAT2A, ACAT1, DNAJA1, TRIP13, GLRX3, ST13, LYAR, DRG1, KRT17, DNAJA2, CDC37, ARFIP2, WDR12, CCDC51, RBBP7, PSMD4, CALR, MAPK3, HAT1, SERPINH1, ADRM1, PDHB, GNB2, APMAP, IDH3B

Column: 41392_2025_2128_MOESM1_ESM.docx-3-Protein
Genes (55): RBM6, ADAR, SUPV3L1, PUM2, TIA1, BUD13, HNRNPA2B1, YBX1, SRSF6, SAFB2, SRP19, MBNL2, BCCIP, CAPRIN1, IGHMBP2, ZNF326, DDX54, DHX58, YTHDC1, LARP4, AGO1, KHSRP, SUB1, PABPC1, TNRC6A, YTHDC2, RBM15B, AGO2, KHDRBS2, FAM120A, ACIN1, AKAP1, ZFP36, XPO5, AGGF1, SRP54, RBM15, KHDRBS3, ESRP1, MBNL1, FXR2, RALY, RC3H1, DDX24, SFPQ, PUM1, PCBP1, ELAVL1, HNRNPU, RIGI, DHX9, SUGP2, G3BP1, ILF3, RBM25

Column: 41392_2025_2128_MOESM1_ESM.docx-3-Protein_1
Genes (55): FXR1, RBM14, YTHDF3, FUS, HNRNPA1, LIN28B, ZNF346, IGF2BP3, DDX6, DDX19B, HNRNPH3, RBM47, ELAVL3, HNRNPH1, WTAP, RO60, FMR1, TARBP2, PCBP2, GTF2F1, HNRNPUL1, HNRNPH2, CPEB2, YBX3, SRSF4, LIN28A, SRSF2, NOVA2, TAF15, NOVA1, METTL14, RBM4, NCBP2, HNRNPA3, U2AF1, ALYREF, DDX59, IGF2BP2, HNRNPF, CSTF2T, FASTKD4, DAZ3, SRSF8, TRA2A, MSI2, TIAL1, RBM45, CPSF6, SF3A3, SRSF3, YTHDF1, SRSF5, ELAVL4, SRSF7, ELAVL2

Column: 41392_2025_2128_MOESM1_ESM.docx-3-Protein_2
Genes (54): CDC40, DDX55, SRSF10, AUH, FUBP1, FUBP3, PTBP1, GRWD1, RBMS1, RBM24, IFIH1, PPRC1, HLTF, SRSF1, HNRNPCL1, DGCR8, CELF1, QKI, GPKOW, METTL3, RBM41, HNRNPC, RBM22, NOL12, SAMD4A, ZNF622, PPIL4, FASTKD2, PTBP3, SRSF9, SNRPA, ZFP36L2, ILF2, NSUN2, RBM4B, HNRNPK, HNRNPM, HNRNPLL, CNOT4, SSB, SRP68, HNRNPL, YTHDF2, EWSR1, MSI1, LARP4B, RBMY1A1, SND1, U2AF2, RBM28, NUP42, BOLL, RBM23, TRNAU1AP

Column: 41392_2025_2128_MOESM1_ESM.docx-4-Gene_name
Genes (26): MYO1C, ANXA1, ALDOC, MDH2, RBM26, AIMP2, NCCRP1, UBA52, MYH14, HMGB2, AHSG, MYBBP1A, TGM1, TPM2, CAPZB, OAT, KRT80, VDAC2, TGM3, KRT4, PRKDC, HNRNPA3, KARS1, YWHAZ, KRT13, ACAP1
